Gene lists read by software from the paper's tables and supplementary files (Rummagene). Names were converted to human gene symbols, whatever the organism studied; row order is not kept.

Genes (1385): ADNP, ADNP2, AEBP1, AEBP2, AHCTF1, AHDC1, AHR, AHRR, AKAP8, AKAP8L, AKNA, ALX1, ALX4, ANKZF1, AR, ARGFX, ARHGAP35, ARID2, ARID3A, ARID3B, ARID3C, ARID5A, ARID5B, ARNT, ARNT2, ARX, ASCL1, ASCL4, ASCL5, ASH1L, ATF1, ATF2, ATF3, ATF4, ATF5, ATF6, ATF6B, ATF7, ATMIN, ATOH7, ATOH8, BACH1, BACH2, BARHL2, BARX1, BARX2, BATF, BAZ2A, BAZ2B, BBX, BCL11A, BCL11B, BCL6, BCL6B, BHLHA15, BHLHA9, BHLHE23, BHLHE40, BHLHE41, BMAL1, BMAL2, BNC1, BNC2, BORCS8-MEF2B, BPTF, BRF2, CAMTA1, CAMTA2, CARF, CASZ1, CBX2, CC2D1A, CCDC169-SOHLH2, CCDC17, CDC5L, CDX1, CDX2, CDX4, CEBPA, CEBPB, CEBPD, CEBPG, CEBPZ, CENPA, CENPS, CENPT, CENPX, CGGBP1, CHAMP1, CHCHD3, CIC, CLOCK, CPEB1, CREB1, CREB3, CREB3L1, CREB3L2, CREB3L4, CREB5, CREBL2, CREBZF, CREM, CSRNP1, CSRNP3, CTCF, CTCFL, CUX1, CUX2, CXXC1, CXXC4, CXXC5, DACH1, DACH2, DBP, DBX2, DDIT3, DEAF1, DLX1, DLX2, DLX3, DLX5, DLX6, DMBX1, DMRT2, DMRT3, DMRTA1, DMRTA2, DMTF1, DNMT1, DNTTIP1, DOT1L, DPF1, DPF3, DR1, DRAP1, DZIP1, E2F1, E2F2, E2F3, E2F4, E2F5, E2F6, E2F7, E2F8, E4F1, EBF1, EBF2, EBF3, EBF4, EEA1, EGR1, EGR2, EGR4, ELF1, ELF2, ELF3, ELF4, ELF5, ELK1, ELK3, ELK4, EMX1, EMX2, EN1, EN2, EOMES, EPAS1, ERF, ERG, ESR1, ESRRA, ESRRG, ESX1, ETS1, ETS2, ETV1, ETV2, ETV3, ETV3L, ETV4, ETV5, ETV6, ETV7, EVX1, FBXL19, FERD3L, FEV, FEZF1, FEZF2, FIZ1, FLI1, FLYWCH1, FOS, FOSB, FOSL1, FOSL2, FOXA1, FOXA2, FOXA3, FOXB1, FOXB2, FOXC1, FOXC2, FOXD1, FOXD2, FOXD3, FOXD4, FOXD4L1, FOXD4L5, FOXD4L6, FOXF1, FOXF2, FOXG1, FOXH1, FOXI2, FOXI3, FOXJ1, FOXJ2, FOXJ3, FOXK1, FOXK2, FOXM1, FOXN2, FOXN3, FOXN4, FOXO1, FOXO3, FOXO4, FOXP1, FOXP2, FOXP3, FOXP4, FOXQ1, FOXS1, GABPA, GATA2, GATA3, GATA4, GATA6, GATAD2A, GATAD2B, GBX1, GBX2, GCM1, GCM2, GFI1B, GLI1, GLI2, GLI3, GLI4, GLIS1, GLIS2, GLIS3, GLMP, GLYR1, GMEB1, GPBP1, GPBP1L1, GRHL1, GRHL2, GRHL3, GSX1, GSX2, GTF2B, GTF2I, GTF2IRD1, GTF2IRD2, GTF2IRD2B, GTF3A, GZF1, HAND1, HAND2, HBP1, HDX, HES1, HES2, HES3, HES4, HES5, HES6, HES7, HESX1, HEY1, HEY2, HEYL, HHEX, HIC1, HIC2, HIF1A, HIF3A, HINFP, HIVEP1, HIVEP2, HIVEP3, HLF, HLX, HMBOX1, HMG20A, HMG20B, HMGA1, HMGA2, HMGN3, HMX1, HMX2, HMX3, HNF4A, HNF4G, HOMEZ, HOXA1, HOXA10, HOXA11, HOXA13, HOXA2, HOXA3, HOXA4, HOXA5, HOXA6, HOXA7, HOXA9, HOXB1, HOXB13, HOXB2, HOXB3, HOXB4, HOXB5, HOXB6, HOXB7, HOXB8, HOXB9, HOXC10, HOXC12, HOXC13, HOXC4, HOXC6, HOXC8, HOXC9, HOXD1, HOXD10, HOXD11, HOXD13, HOXD3, HOXD4, HOXD8, HOXD9, HSF1, HSF4, HSFX2, IKZF1, IKZF2, IKZF3, IKZF4, IKZF5, INSM1, INSM2, IRF1, IRF2, IRF3, IRF4, IRF5, IRF6, IRF7, IRF8, IRF9, IRX1, IRX2, IRX3, IRX5, IRX6, ISL1, JAZF1, JDP2, JRKL, JUN, JUNB, JUND, KAT7, KCMF1, KCNIP3, KDM2A, KDM2B, KDM5B, KIN, KLF10, KLF12, KLF13, KLF14, KLF15, KLF16, KLF2, KLF3, KLF4, KLF5, KLF6, KLF7, KLF8, KLF9, KMT2A, KMT2B, L3MBTL1, L3MBTL3, L3MBTL4, LBX1, LBX2, LCOR, LCORL, LEF1, LHX1, LHX2, LHX4, LHX5, LHX6, LHX8, LHX9, LIN28A, LIN28B, LIN54, LMX1B, LTF, MAF, MAFA, MAFB, MAFF, MAFG, MAFK, MAX, MAZ, MBD1, MBD2, MBD3, MBD4, MBD6, MBNL2, MECOM, MECP2, MEF2A, MEF2C, MEF2D, MEIS1, MEIS2, MEIS3, MEOX1, MEOX2, MESP1, MESP2, MGA, MITF, MKX, MLX, MLXIP, MLXIPL, MNT, MNX1, MSANTD1, MSANTD3, MSANTD4, MSC, MSX1, MSX2, MTERF1, MTERF2, MTERF3, MTERF4, MTF1, MTF2, MXD1, MXD3, MXD4, MXI1, MYB, MYBL1, MYBL2, MYC, MYCL, MYCN, MYF5, MYF6, MYNN, MYOG, MYPOP, MYRF, MYRFL, MYT1, MYT1L, MZF1, NACC2, NANOG, NANOGP8, NCOA1, NCOA2, NCOA3, NEUROD1, NEUROD2, NEUROD6, NEUROG1, NEUROG2, NEUROG3, NFAT5, NFATC1, NFATC2, NFATC3, NFATC4, NFE2, NFE2L1, NFE2L2, NFE2L3, NFIA, NFIB, NFIC, NFIL3, NFIX, NFKB1, NFKB2, NFX1, NFXL1, NFYB, NFYC, NHLH1, NHLH2, NKRF, NKX1-2, NKX2-1, NKX2-2, NKX2-3, NKX2-5, NKX2-8, NKX3-1, NKX3-2, NKX6-1, NKX6-2, NPAS1, NPAS2, NPAS3, NPAS4, NR0B1, NR1D1, NR1D2, NR1H2, NR1H3, NR1H4, NR1I2, NR1I3, NR2C1, NR2C2, NR2E1, NR2E3, NR2F1, NR2F2, NR2F6, NR3C1, NR3C2, NR4A1, NR4A2, NR4A3, NR5A2, NR6A1, NRF1, OLIG1, OLIG2, OLIG3, ONECUT1, ONECUT2, ONECUT3, OSR1, OSR2, OTP, OTX1, OTX2, OVOL1, OVOL2, PA2G4, PATZ1, PAX1, PAX2, PAX3, PAX5, PAX6, PAX7, PAX8, PAX9, PBX1, PBX2, PBX3, PBX4, PCGF6, PEG3, PGR, PHF1, PHF20, PHF21A, PHOX2A, PHOX2B, PITX1, PITX2, PITX3, PKNOX1, PKNOX2, PLAG1, PLAGL1, PLAGL2, PLSCR1, POGK, POU2AF1, POU2F1, POU2F2, POU2F3, POU3F1, POU3F2, POU3F3, POU4F1, POU4F2, POU5F1, POU5F1B, POU5F2, POU6F1, POU6F2, PPARA, PPARD, PPARG, PRDM1, PRDM10, PRDM12, PRDM14, PRDM15, PRDM16, PRDM2, PRDM4, PRDM5, PRDM6, PRDM8, PREB, PRMT3, PROP1, PROX1, PROX2, PRR12, PRRX1, PRRX2, PURA, PURB, PURG, RARA, RARB, RARG, RAX, RBAK, RBCK1, RBPJ, RBPJL, RBSN, REL, RELA, RELB, REPIN1, REST, REXO4, RFX1, RFX2, RFX3, RFX4, RFX5, RFX6, RFX7, RFX8, RLF, RORA, RORB, RORC, RREB1, RUNX1, RUNX2, RUNX3, RXRA, RXRB, RXRG, SAFB2, SALL1, SALL2, SALL3, SALL4, SATB1, SATB2, SCMH1, SCML4, SCRT1, SCRT2, SETBP1, SETDB1, SETDB2, SGSM2, SHOX, SHOX2, SIM1, SIM2, SIX1, SIX2, SIX3, SIX4, SIX5, SIX6, SKI, SKIL, SKOR1, SLC2A4RG, SMAD1, SMAD3, SMAD4, SMAD5, SMAD9, SMYD3, SNAI1, SNAI2, SNAI3, SNAPC2, SNAPC4, SNAPC5, SOHLH2, SON, SOX1, SOX10, SOX11, SOX12, SOX13, SOX14, SOX15, SOX17, SOX18, SOX2, SOX21, SOX3, SOX4, SOX5, SOX6, SOX8, SOX9, SP1, SP100, SP110, SP140, SP140L, SP2, SP3, SP4, SP5, SP6, SPDEF, SPEN, SPI1, SPIB, SRCAP, SREBF1, SREBF2, SRF, ST18, STAT1, STAT2, STAT3, STAT4, STAT5A, STAT5B, STAT6, TAL1, TAL2, TBP, TBPL1, TBPL2, TBR1, TBX1, TBX10, TBX15, TBX18, TBX19, TBX2, TBX22, TBX3, TBX4, TBX5, TBX6, TCF12, TCF15, TCF20, TCF21, TCF24, TCF3, TCF4, TCF7, TCF7L1, TCF7L2, TCFL5, TEAD1, TEAD2, TEAD3, TEAD4, TEF, TERB1, TERF1, TET1, TET2, TET3, TFAP2A, TFAP2B, TFAP2C, TFAP2D, TFAP2E, TFAP4, TFCP2, TFCP2L1, TFDP1, TFDP2, TFE3, TFEB, TFEC, TGIF1, TGIF2, THAP1, THAP11, THAP12, THAP2, THAP3, THAP4, THAP6, THAP7, THRA, THRB, TIGD1, TIGD2, TIGD3, TIGD4, TIGD5, TIGD7, TLX2, TMF1, TOPORS, TP53, TP63, TP73, TRAFD1, TRERF1, TRPS1, TSC22D1, TSHZ1, TSHZ2, TSHZ3, TTF1, TWIST1, TWIST2, UBP1, UNCX, USF2, USF3, VAX1, VDR, VENTX, VEZF1, VSX2, WIZ, WT1, XBP1, XPA, YBX1, YBX2, YBX3, YY1, YY2, ZBED1, ZBED11, ZBED3, ZBED4, ZBED5, ZBED6, ZBTB1, ZBTB10, ZBTB11, ZBTB12, ZBTB14, ZBTB16, ZBTB17, ZBTB18, ZBTB2, ZBTB20, ZBTB21, ZBTB22, ZBTB24, ZBTB25, ZBTB26, ZBTB33, ZBTB34, ZBTB35, ZBTB37, ZBTB38, ZBTB39, ZBTB4, ZBTB40, ZBTB41, ZBTB42, ZBTB43, ZBTB44, ZBTB45, ZBTB46, ZBTB47, ZBTB48, ZBTB49, ZBTB5, ZBTB6, ZBTB7A, ZBTB7B, ZBTB7C, ZBTB8A, ZBTB8B, ZBTB9, ZC3H8, ZEB1, ZEB2, ZFAT, ZFHX2, ZFHX3, ZFHX4, ZFP14, ZFP2, ZFP28, ZFP3, ZFP30, ZFP37, ZFP41, ZFP57, ZFP62, ZFP64, ZFP69, ZFP69B, ZFP82, ZFP90, ZFPM1, ZFPM2, ZFTA, ZFX, ZGLP1, ZGPAT, ZHX1, ZHX2, ZHX3, ZIC1, ZIC2, ZIC3, ZIC4, ZIC5, ZIK1, ZKSCAN1, ZKSCAN2, ZKSCAN3, ZKSCAN4, ZKSCAN5, ZKSCAN7, ZMAT1, ZMAT4, ZNF10, ZNF100, ZNF101, ZNF107, ZNF112, ZNF114, ZNF117, ZNF12, ZNF121, ZNF124, ZNF132, ZNF133, ZNF134, ZNF135, ZNF136, ZNF138, ZNF14, ZNF140, ZNF141, ZNF142, ZNF143, ZNF146, ZNF148, ZNF154, ZNF155, ZNF16, ZNF160, ZNF165, ZNF169, ZNF17, ZNF174, ZNF175, ZNF177, ZNF18, ZNF180, ZNF181, ZNF182, ZNF189, ZNF19, ZNF195, ZNF197, ZNF20, ZNF200, ZNF202, ZNF207, ZNF208, ZNF211, ZNF212, ZNF213, ZNF214, ZNF215, ZNF217, ZNF219, ZNF22, ZNF222, ZNF223, ZNF224, ZNF226, ZNF229, ZNF23, ZNF230, ZNF233, ZNF234, ZNF235, ZNF236, ZNF239, ZNF24, ZNF248, ZNF25, ZNF250, ZNF251, ZNF253, ZNF254, ZNF256, ZNF257, ZNF26, ZNF263, ZNF264, ZNF266, ZNF267, ZNF268, ZNF273, ZNF274, ZNF275, ZNF276, ZNF277, ZNF28, ZNF280B, ZNF280C, ZNF280D, ZNF281, ZNF283, ZNF284, ZNF285, ZNF286A, ZNF287, ZNF292, ZNF296, ZNF3, ZNF30, ZNF300, ZNF302, ZNF304, ZNF311, ZNF318, ZNF319, ZNF32, ZNF320, ZNF322, ZNF324, ZNF324B, ZNF326, ZNF329, ZNF331, ZNF333, ZNF334, ZNF335, ZNF337, ZNF33A, ZNF33B, ZNF34, ZNF341, ZNF343, ZNF345, ZNF346, ZNF347, ZNF35, ZNF350, ZNF354A, ZNF354C, ZNF358, ZNF362, ZNF365, ZNF367, ZNF37A, ZNF382, ZNF383, ZNF385A, ZNF385B, ZNF385C, ZNF385D, ZNF391, ZNF394, ZNF395, ZNF397, ZNF398, ZNF404, ZNF407, ZNF408, ZNF410, ZNF414, ZNF416, ZNF418, ZNF419, ZNF420, ZNF423, ZNF425, ZNF426, ZNF428, ZNF429, ZNF43, ZNF430, ZNF431, ZNF432, ZNF436, ZNF438, ZNF439, ZNF44, ZNF441, ZNF442, ZNF444, ZNF445, ZNF446, ZNF449, ZNF45, ZNF454, ZNF460, ZNF461, ZNF462, ZNF467, ZNF468, ZNF469, ZNF470, ZNF471, ZNF473, ZNF48, ZNF480, ZNF483, ZNF484, ZNF485, ZNF486, ZNF487, ZNF488, ZNF492, ZNF493, ZNF496, ZNF497, ZNF500, ZNF501, ZNF502, ZNF503, ZNF506, ZNF507, ZNF510, ZNF511, ZNF512B, ZNF513, ZNF514, ZNF516, ZNF517, ZNF518A, ZNF518B, ZNF519, ZNF521, ZNF524, ZNF525, ZNF526, ZNF527, ZNF528, ZNF529, ZNF532, ZNF534, ZNF536, ZNF540, ZNF543, ZNF544, ZNF546, ZNF547, ZNF548, ZNF549, ZNF550, ZNF551, ZNF552, ZNF554, ZNF555, ZNF557, ZNF558, ZNF559, ZNF560, ZNF561, ZNF562, ZNF565, ZNF566, ZNF568, ZNF569, ZNF570, ZNF571, ZNF572, ZNF573, ZNF574, ZNF575, ZNF576, ZNF577, ZNF578, ZNF580, ZNF581, ZNF582, ZNF583, ZNF584, ZNF586, ZNF587, ZNF587B, ZNF589, ZNF592, ZNF594, ZNF595, ZNF596, ZNF597, ZNF598, ZNF600, ZNF606, ZNF607, ZNF608, ZNF609, ZNF611, ZNF614, ZNF615, ZNF616, ZNF618, ZNF619, ZNF620, ZNF621, ZNF623, ZNF624, ZNF626, ZNF627, ZNF628, ZNF629, ZNF641, ZNF644, ZNF646, ZNF649, ZNF652, ZNF653, ZNF654, ZNF655, ZNF658, ZNF660, ZNF662, ZNF664, ZNF667, ZNF669, ZNF671, ZNF672, ZNF674, ZNF675, ZNF676, ZNF677, ZNF678, ZNF680, ZNF681, ZNF682, ZNF687, ZNF688, ZNF689, ZNF69, ZNF691, ZNF692, ZNF696, ZNF697, ZNF699, ZNF7, ZNF70, ZNF700, ZNF703, ZNF704, ZNF705D, ZNF706, ZNF707, ZNF708, ZNF709, ZNF71, ZNF710, ZNF711, ZNF714, ZNF717, ZNF718, ZNF721, ZNF724, ZNF727, ZNF728, ZNF729, ZNF730, ZNF732, ZNF736, ZNF737, ZNF74, ZNF740, ZNF746, ZNF747, ZNF75A, ZNF75D, ZNF76, ZNF761, ZNF764, ZNF765, ZNF766, ZNF768, ZNF77, ZNF770, ZNF771, ZNF773, ZNF774, ZNF775, ZNF777, ZNF778, ZNF780A, ZNF780B, ZNF782, ZNF783, ZNF784, ZNF785, ZNF786, ZNF787, ZNF789, ZNF790, ZNF793, ZNF799, ZNF800, ZNF804A, ZNF804B, ZNF808, ZNF81, ZNF813, ZNF814, ZNF821, ZNF823, ZNF827, ZNF829, ZNF83, ZNF831, ZNF835, ZNF836, ZNF837, ZNF84, ZNF841, ZNF843, ZNF844, ZNF845, ZNF846, ZNF85, ZNF850, ZNF852, ZNF860, ZNF865, ZNF875, ZNF878, ZNF880, ZNF883, ZNF888, ZNF891, ZNF90, ZNF91, ZNF92, ZNF93, ZNF98, ZSCAN1, ZSCAN10, ZSCAN12, ZSCAN16, ZSCAN18, ZSCAN22, ZSCAN25, ZSCAN26, ZSCAN30, ZSCAN31, ZSCAN5A, ZSCAN9, ZUP1, ZXDB, ZXDC, ZZZ3
Column: DataSheet9.XLSX-TF-Unnamed_0
Caption: Click here for additional data file

Genes (155): ACTL6A, ACTL6B, ACTR5, ARID1A, ARID1B, ASH1L, CARM1, CDYL, CHD3, CHD4, CHRAC1, CREBBP, DNMT1, DNMT3A, DNMT3B, DOT1L, EHMT1, EHMT2, EP300, EZH1, EZH2, FBXO10, GTF3C4, HAT1, HDAC1, HDAC10, HDAC11, HDAC2, HDAC3, HDAC4, HDAC5, HDAC6, HDAC7, HDAC8, HDAC9, HIF1AN, HINFP, HR, HSPBAP1, ING1, ING2, ING3, ING4, ING5, INO80, INO80B, INO80D, JARID2, JMJD1C, JMJD4, JMJD6, JMJD7, KAT2A, KAT2B, KAT6A, KAT6B, KAT7, KAT8, KDM1A, KDM1B, KDM2A, KDM2B, KDM3A, KDM3B, KDM4A, KDM4B, KDM4C, KDM4D, KDM5A, KDM5B, KDM5C, KDM6A, KDM6B, KDM7A, KDM8, KMT2A, KMT2B, KMT2C, KMT2D, KMT2E, KMT5B, KMT5C, MBD1, MBD2, MBD3, MBD4, MCRS1, MECP2, MTA1, MTA2, MTA3, NAT10, NCOA1, NCOA3, NFRKB, NSD1, NSD2, NSD3, OGA, PHF2, PHF8, PRDM2, PRMT1, PRMT2, PRMT3, PRMT6, PRMT7, PRMT8, PRMT9, RBBP4, RBBP7, RING1, RIOX2, RUVBL1, RUVBL2, SETD1A, SETD1B, SETD2, SETD3, SETD4, SETD5, SETD6, SETD7, SETD9, SETDB1, SETDB2, SETMAR, SIRT1, SIRT2, SIRT3, SIRT4, SIRT5, SIRT6, SIRT7, SMARCA1, SMARCA4, SMARCA5, SMARCC1, SMARCC2, SMARCD1, SMARCD2, SMARCD3, SMYD2, SMYD3, SMYD4, SMYD5, SUV39H1, SUV39H2, TAF1, TET1, TET2, TFPT, UCHL5, UTY, YY1
Column: DataSheet9.XLSX-EM-Unnamed_0
Caption: Click here for additional data file

Genes (555): AHR, AHRR, APC, AR, ARID1A, ARID1B, ARID2, ARID3A, ARNT, ARRB1, ASCL1, ASCL2, ASXL1, ATF1, ATF2, ATF3, ATF5, ATRX, BACH1, BACH2, BARX2, BATF, BATF3, BCL11A, BCL3, BCL6, BCOR, BDP1, BHLHE40, BMAL1, BMI1, BPTF, BRCA1, BRD2, BRD3, BRD4, BRD7, BRF1, BRF2, BTAF1, CAMTA2, CASP8AP2, CBFA2T3, CBFB, CBX2, CBX3, CBX8, CCNT2, CDK12, CDK7, CDK8, CDK9, CDX2, CEBPA, CEBPB, CEBPD, CENPA, CHD1, CHD3, CHD4, CHD7, CIITA, CLOCK, CREB1, CREBBP, CRY1, CTBP2, CTCF, CTCFL, CTNNB1, CUX1, DBP, DDX5, DPF1, DRAP1, DUX4, E2F1, E2F2, E2F3, E2F4, E2F6, E2F7, E2F8, EBF1, EBF3, EED, EGLN2, EGR1, EGR2, EGR3, EHF, EHMT2, ELF1, ELF2, ELF3, ELK1, ELK3, ELK4, ELL2, EOMES, EP300, EPAS1, ERF, ERG, ERMAP, ESR1, ESR2, ESRRA, ETS1, ETS2, ETV1, ETV4, ETV5, ETV6, ETV7, EWSR1, EZH1, EZH2, FEZF1, FLI1, FOS, FOSL1, FOSL2, FOXA1, FOXA2, FOXD2, FOXG1, FOXH1, FOXK1, FOXM1, FOXO1, FOXO3, FOXP1, FOXP2, FOXP3, FOXR2, GABPA, GATA1, GATA2, GATA3, GATA4, GATA6, GATAD1, GFI1B, GLI2, GLI4, GLIS1, GMEB1, GMEB2, GRHL2, GRHL3, GTF2B, GTF2I, GTF3C1, GTF3C2, GTF3C5, HBP1, HCFC1, HDAC1, HDAC2, HDAC3, HDAC6, HES1, HEXIM1, HEY1, HIF1A, HINFP, HIRA, HMG20A, HMGN3, HNF1B, HNF4A, HNF4G, HOXA1, HOXA4, HOXA6, HOXA9, HOXB13, HOXB7, HOXC6, HSF1, HSF2, ICE1, ICE2, IKZF1, ILF3, INO80, IRF1, IRF2, IRF3, IRF4, JMJD1C, JMJD6, JUN, JUNB, JUND, KAT2B, KAT5, KAT8, KDM1A, KDM2B, KDM4A, KDM4C, KDM5A, KDM5B, KLF1, KLF10, KLF12, KLF15, KLF3, KLF4, KLF5, KLF6, KLF7, KLF9, KMT2A, KMT2B, KMT2D, L3MBTL2, LARP7, LEF1, LHX2, LMNB1, LMO2, LYL1, MAF, MAFB, MAFF, MAFK, MAML3, MAX, MAZ, MBD2, MBD3, MECOM, MECP2, MED1, MED12, MEF2A, MEF2B, MEF2C, MEIS1, MITF, MIXL1, MNT, MRE11, MTA3, MXI1, MYB, MYBL2, MYC, MYCN, MYF5, MYH11, MYNN, MYOD1, MYOG, MZF1, NANOG, NCOR1, NCOR2, NEUROD1, NEUROG2, NFAT5, NFATC1, NFATC3, NFE2, NFE2L2, NFIA, NFIC, NFIL3, NFKB1, NFKB2, NFYA, NFYB, NFYC, NIPBL, NKX2-1, NOTCH1, NPAT, NR1H2, NR1H3, NR2C2, NR2F2, NR3C1, NR3C2, NR4A1, NR5A2, NRF1, NRIP1, NSD2, OGT, ONECUT1, ORC1, OSR2, OTX2, PATZ1, PAX5, PAX6, PBX1, PBX3, PCGF1, PCGF2, PGR, PHF8, PIAS1, PIAS4, PLAG1, PML, POLR2A, POLR3A, POLR3G, POU2AF1, POU2F1, POU2F2, POU3F2, POU5F1, PPARG, PPARGC1A, PRAME, PRDM1, PRDM14, PRDM6, PRKDC, RAC3, RAD21, RARA, RARG, RB1, RBBP5, RBCK1, RBL2, RBPJ, RCOR1, REL, RELA, RELB, REPIN1, REST, RFX2, RFX3, RFX5, RING1, RNF2, RUNX1, RUNX1T1, RUNX2, RUNX3, RXRA, RXRG, RYBP, SAP30, SCRT1, SETDB1, SFMBT1, SIN3A, SIRT6, SIX1, SIX2, SIX5, SKI, SMAD2, SMAD3, SMAD4, SMARCA4, SMARCB1, SMARCC1, SMARCC2, SMARCE1, SMC1A, SMC3, SNAI2, SOX10, SOX17, SOX2, SOX3, SOX4, SP1, SP2, SP4, SPDEF, SPI1, SPIB, SRC, SREBF1, SREBF2, SRF, STAG1, STAT1, STAT2, STAT3, STAT4, STAT5A, STAT5B, STAT6, SUMO1, SUMO2, SUPT5H, SUZ12, TAF1, TAF3, TAF7, TAL1, TBL1X, TBL1XR1, TBP, TBX21, TBX5, TBXT, TCF12, TCF21, TCF3, TCF4, TCF7L2, TEAD1, TEAD4, TET2, TFAP2A, TFAP2C, TFAP4, TFDP1, THAP1, THAP11, TLX1, TOP1, TP53, TP63, TP73, TRIM24, TRIM28, TSC22D4, TTF2, TWIST1, UBN1, UBTF, USF1, USF2, VDR, VEZF1, WDHD1, WDR5, XBP1, XRN2, YAP1, YY1, ZBTB10, ZBTB12, ZBTB14, ZBTB16, ZBTB17, ZBTB18, ZBTB2, ZBTB26, ZBTB33, ZBTB42, ZBTB48, ZBTB6, ZBTB7A, ZBTB7B, ZC3H8, ZEB1, ZFP28, ZFP42, ZFP64, ZFP82, ZFX, ZIM3, ZKSCAN1, ZMIZ1, ZMYM3, ZNF12, ZNF121, ZNF134, ZNF140, ZNF143, ZNF146, ZNF18, ZNF184, ZNF214, ZNF217, ZNF22, ZNF224, ZNF236, ZNF250, ZNF257, ZNF260, ZNF263, ZNF264, ZNF266, ZNF280A, ZNF280D, ZNF281, ZNF30, ZNF317, ZNF320, ZNF322, ZNF324, ZNF329, ZNF331, ZNF335, ZNF33A, ZNF34, ZNF341, ZNF35, ZNF350, ZNF37A, ZNF382, ZNF384, ZNF41, ZNF410, ZNF418, ZNF419, ZNF436, ZNF449, ZNF467, ZNF490, ZNF502, ZNF513, ZNF528, ZNF547, ZNF549, ZNF554, ZNF563, ZNF574, ZNF582, ZNF586, ZNF595, ZNF596, ZNF597, ZNF639, ZNF667, ZNF669, ZNF680, ZNF708, ZNF711, ZNF75A, ZNF76, ZNF768, ZNF770, ZNF774, ZNF778, ZNF784, ZNF8, ZNF816, ZNF83, ZNF85, ZNF92, ZSCAN16, ZSCAN2, ZSCAN22, ZSCAN29, ZSCAN31, ZSCAN5A, ZSCAN5B, ZXDC
Column: DataSheet9.XLSX-Regulator_check-TF; DataSheet8.XLSX-TF_matrix-Unnamed_0
Caption: Click here for additional data file

Genes (20): BCL6, CREBBP, CUX1, FOSL2, FOXO1, FOXO3, FOXP1, GLI2, KLF15, MAF, MAFF, NFIA, NFIC, POU3F2, RFX3, RXRA, TCF12, TCF3, TCF4, ZBTB16
Column: DataSheet9.XLSX-Top_20_up-TF
Caption: Click here for additional data file

Genes (20): BCL11A, E2F3, EGR1, FOXG1, HMG20A, JMJD1C, MAX, MZF1, NFE2L2, NKX2-1, POU2F2, STAT4, TAF1, TP53, ZKSCAN1, ZNF280D, ZNF667, ZNF708, ZSCAN5A, ZXDC
Column: DataSheet9.XLSX-Top_20_down-TF
Caption: Click here for additional data file

Genes (5): BHLHE40, RBBP5, REST, TAF3, TEAD4
Column: DataSheet5.XLSX-27-userId
Caption: Click here for additional data file

Genes (349): ABCA4, ABCC9, ACAN, ACSL6, ADAMTS17, ADAMTS20, ADAP1, ADGRA1, ADGRB1, ADGRG2, ADGRL3, AFAP1L2, ALCAM, AMBN, ANO3, APCDD1, ARFGEF3, ARHGAP6, ARL4A, ARL4C, ASAH2, ASIC4, ASTN2, ATP13A5, BAMBI, BARD1, BCAN, BCAS1, BCL11B, BCL6, BLACAT1, BMP2, BMP8B, C14orf39, C1orf94, C2orf72, CA10, CABLES1, CACNA1A, CACNA1G, CALB1, CAMK2A, CAPSL, CCND1, CCND2, CCNE2, CDCA7L, CDH10, CDH22, CDS1, CFAP47, CFAP52, CGN, CGREF1, CHADL, CHRNA4, CKMT1A, CKMT1B, CMTM5, CMTM8, CNGB1, CNTN1, CNTN3, COL20A1, CSMD1, CSMD2, CSMD3, CTTNBP2, DAAM2, DACH2, DCAF4L2, DCDC1, DEPTOR, DGKB, DGKG, DIRAS2, DLK1, DMGDH, DMRT2, DOCK10, DOCK6, DOCK9, DPP10, DPP6, DSCAM, DUSP15, EHD3, ELFN2, EN1, ENPP4, ENPP5, ENPP6, EPB41L2, EPB41L4B, ETNK2, ETNPPL, ETS2, EVI2A, EXTL1, EYA1, FA2H, FAM111B, FAM89A, FBXW4, FGD4, FGF12, FGF14, FOXD1, FREM1, FRMPD2, FRZB, GAL3ST1, GALNT13, GALNT9, GAS1, GAS2L3, GCA, GHR, GJC2, GLI3, GPR17, GPR45, GRAMD1C, GRIA2, GRIA4, GRID1, GRID2, GRIK4, HAT1, HCN2, HEY2, HMCN2, HMX1, HOXA1, HOXA2, HOXA4, HS3ST4, HSPA2, HSPB8, IGSF9B, IRAG1, IRX2, ISM1, KANK1, KCND2, KCNJ9, KCNQ1, KCNS3, KHDRBS3, KIF13A, KIF15, KIF6, KIFC3, KITLG, KIZ, KLHL29, KLHL32, KLRC3, KLRC4, KLRC4-KLRK1, LDB2, LGI3, LGR5, LHFPL3, LIMS2, LINGO1, LRRC4C, LRRTM1, MACROD2, MAG, MAML3, MATK, MATN1, MBP, MCUB, MDGA2, MGAT4C, MICB, MMP17, MNX1, MOG, MPZ, MSX1, MYC, MYH15, MYLIP, MYO7B, MYRF, MYRFL, NALCN, NCAM2, NCDN, NCKAP5, NECAB2, NEDD4L, NEFM, NETO1, NEU4, NEURL1, NFASC, NID2, NKAIN4, NKX2-2, NOVA1, NR2E1, NR3C2, NRG2, NTM, NTNG1, NTRK3, NXPH1, OAS3, OLIG1, OLIG2, OMG, OPCML, OPN5, OXCT2, P2RX7, PADI2, PCDH15, PCSK6, PDE4A, PDE4B, PDE7B, PHF24, PIK3R1, PKDCC, PKNOX2, PLCL1, PLD1, PLEKHA6, PLEKHH2, PLLP, PLPPR1, PLXNC1, PNMA3, PNPLA4, POU3F2, PPARGC1B, PPFIA3, PPFIBP2, PPP1R16B, PPP2R2B, PRIMA1, PRKCQ, PRKG2, PTGER3, PTPRO, PWWP3B, RAPGEF4, REPS2, RFTN1, RGS8, RGS9, RHBDF1, RHOH, RIMKLA, RINL, RIPPLY2, RIT2, RND3, RNF125, RNF144A, RNF144B, ROBO2, RTKN, RTN4RL2, S1PR2, SCD5, SEMA6B, SERPINE2, SERPINI1, SFMBT2, SGK1, SHB, SHISA7, SHISAL1, SHROOM4, SIRT2, SIX4, SIX6, SKAP2, SLC10A4, SLC17A8, SLC18A1, SLC1A1, SLC1A2, SLC22A3, SLC2A13, SLC35F3, SLC5A9, SLC8A3, SLC9A7, SLCO4A1, SLFN11, SLFN13, SLITRK2, SLITRK3, SNAP91, SNPH, SNX10, SNX22, SOX10, SOX13, SPATS1, SPNS2, SRRM4, ST3GAL6, ST8SIA2, STAMBPL1, STK32A, STK32B, SULF2, SUSD4, SYNDIG1, SYT6, TAFA5, TBX2, TCERG1L, TCF7L2, TF, TGFA, TIMP4, TMEFF2, TMEM100, TMEM121, TMEM63C, TRIM36, TRIM67, TSPAN15, TUB, UBE2E2, UGT8, UNC5A, USP54, VAV3, VAX1, VGLL2, VSTM2B, WFDC1, WIPF3, WNT7B, XKR4, ZCCHC24, ZNF217, ZNF469, ZNF572, ZNF718
Column: DataSheet2.XLSX-1-GREB1L
Caption: Click here for additional data file

Genes (96): ADRA2A, AHRR, ANKRD29, ANO5, APBA1, ASS1, CDKL4, CILP, CLDN1, CNTN4, CNTN6, COL25A1, COL8A1, CRTAC1, DMGDH, DMRTA2, DNAJC12, DSC2, DYNC1I1, DYSF, EFS, EGFR, EML1, EPYC, FAM43A, FBXL16, FOXS1, GABBR2, GALNT13, GJB2, GNG3, GPR18, GPR85, GRIN3B, H2AJ, H2BC18, HACD4, HOMER2, HOXB9, HSD17B6, HSPA2, HSPB7, IFITM10, IGFL3, IL7R, IRX1, ITGA4, KCNH1, KCNMB1, KRT8, KRT86, LAMC2, LAMP3, LCP1, LGR5, LGR6, LYST, MDGA2, MGST2, MID1IP1, MMP28, MYL7, MYLK2, NBDY, NCEH1, NKX2-2, NKX6-1, NUP62CL, OAS3, ODAD2, PKP1, PNPLA4, PPP1R13L, PRICKLE3, PRKCE, PSD3, PTPRB, PTPRR, PUDP, RNF152, ROS1, RTL3, RXFP1, S1PR3, SERPINA1, SFRP5, STS, SYNDIG1, TACR1, TFPI2, TIPE3, TPD52L1, WT1, ZNF354C, ZNF718, ZSCAN1
Column: DataSheet2.XLSX-2-RGS16
Caption: Click here for additional data file

Genes (283): ABHD17A, ABR, ACAD9, ACOT1, ADGRE2, AK3, AKAP1, ALDOC, ALG13, AMIGO1, ANKRD13B, ANP32E, AP4E1, APLNR, ARF4, ARHGEF25, ARL13B, ARL5C, BAG1, BAIAP2, BAZ2B, BCKDK, BIRC5, BMP1, BMP2K, BNC2, BSCL2, BUB3, C16orf86, C2CD2, C3orf38, C6orf163, CADM3, CARD19, CCDC25, CCN1, CCT6B, CDC23, CDK1, CEP135, CFAP418, CHAF1B, CHCHD2, CIRBP, CISD3, CKAP4, CLEC2L, CLEC4A, CLIP1, CMIP, COL1A2, COMMD6, COPA, COX8C, CPS1, CRELD1, CRISPLD1, CZIB, DGAT1, DGKA, DHFR, DLGAP4, DNAJC11, DOCK7, DPAGT1, DTYMK, DUSP11, DUSP23, DYNC1I2, E4F1, EGFL7, ENDOG, ENPP1, ENPP3, EOLA2, EPB41L4A, EPS8L1, EPS8L2, ERAL1, ESRP2, ESS2, ETFB, FAM107A, FAM199X, FAM50A, FBXL19, FCF1, FCHSD1, FGFR2, FKBP10, FMR1, FOXH1, FSIP2, FUT5, FUT8, GABRB1, GALK2, GALNT6, GAREM2, GCM1, GDI1, GGTA1, GMNN, GNPDA1, GOLGB1, GPR61, GRIP2, GSTA4, GSTCD, GTF2H2, GTF2I, GTF3C3, HAS2, HEXD, HIP1R, HLA-F, HMGA1, HPDL, HS3ST3A1, HSD17B7, IGSF6, ING4, INPP5F, IRS1, ISLR2, JUP, KCNK12, KCNMA1, KCNQ3, KLF12, KPNA3, LIFR, LRP1, LRRTM3, LY75-CD302, MAB21L1, MAP2K1, MATN2, MC5R, MICA, MMRN1, MPPE1, MTF1, MTUS1, MYBL2, NAPG, NCBP3, NGDN, NHERF4, NIPAL1, NLRC5, NOL4, NXF1, OCRL, ORC6, OSBPL2, P2RX5, PACC1, PARP16, PARP9, PCDH9, PDZD4, PET117, PGAP1, PHKA1, PIMREG, PLAUR, PLD1, PLS1, POGLUT2, POLM, POLR2B, POLR3B, PPFIA3, PPP2R5D, PPTC7, PRELID3B, PRKCA, PRKD3, PROP1, PRR3, PTGFRN, PTP4A1, PTPN18, PXDNL, PYY, QPRT, RAB22A, RAB3D, RAI1, RASGRP3, REPIN1, RIBC1, RNPS1, RPL3, RRP1B, RRP36, SACK1B, SAT1, SAXO4, SBF1, SCAMP1, SCN1A, SDK2, SEC22A, SERINC5, SERPINI1, SETDB2, SF3B5, SIRT2, SLC13A3, SLC35A4, SLC5A12, SLC9C2, SLFN5, SMCHD1, SNRNP25, SNRPD3, SNX25, SORBS3, SOX3, SPAST, SPIN3, SPINT1, SQLE, SRPRB, SSC5D, STING1, SUMO1, SUV39H2, TADA3, TAMALIN, TARS1, TAS2R4, TBL1X, TCEAL2, TCEAL3, TCF3, TCL1B, TEPSIN, TGOLN2, THBS2, THRB, TIAM2, TMBIM4, TMEM132B, TMEM187, TMEM254, TMEM255B, TMEM86A, TOP2B, TOX, TPH2, TPO, TRAP1, TRIM41, TSC22D4, TSNARE1, TSPAN31, TSR3, TTLL7, UBA2, UNC5A, USP16, USP17L2, USP51, VPS35L, WDR27, WIPF2, XKR7, ZBED11, ZC3H7A, ZCCHC12, ZFP69, ZFR, ZHX1, ZNF181, ZNF3, ZNF304, ZNF350, ZNF439, ZNF569, ZNF593
Column: DataSheet2.XLSX-4-RORA
Caption: Click here for additional data file

Paper: PMC8554124 (part 1 of 20)
